Paper: PMC13709901
Gene lists read by software from the paper's tables and supplementary files (Rummagene). Names were converted to human gene symbols, whatever the organism studied; row order is not kept.

Column: v1.xml-Table_2-Product
Genes (16): ANPEP, CD14, CD19, CD2, CD22, CD4, CD5, CD6, CD7, CD8A, CD9, CR2, FCGR3B, FUT4, ITGB2, MME
